Gene lists read by software from the paper's tables and supplementary files (Rummagene). Names were converted to human gene symbols, whatever the organism studied; row order is not kept.

Genes (9): AR, ESR1, IL6, NOS2, PIK3CG, PTGS1, PTGS2, TNF, XDH
Column: ijms-23-08409.nxml--Gene_Symbol
Caption: is in the network. The top 10 targets in node degrees are shown in **Table 3**  The top 10 hub genes with higher degree of connectivityPTGS2NOS2PTGS1ARPIK3CGTNFESR1IL6XDHIL-1β

Paper: PMC9368860
